Paper: PMC12390769 (part 6 of 23)
Gene lists read by software from the paper's tables and supplementary files (Rummagene). Names were converted to human gene symbols, whatever the organism studied; row order is not kept.

Column: CTM2-15-e70449-s002.xlsx-Table_S16-Unnamed_392
Genes (294): PLEKHA1, CALB2, GPD1, LGI4, PSMA7, SNU13, ZYX, TIMM13, ALDOC, DDX17, HSP90AB1, SLC7A10, CYB5R3, FLOT1, TINAGL1, C4BPA, SLC8A2, SEPTIN8, LINGO1, GUCY1A2, CPT1A, RAB12, NAXE, PAFAH1B2, SCN2A, MT-ND4, PRODH, NAT14, BAG6, VARS1, AGT, NDUFA13, PEPD, ACTN2, NIPSNAP3A, ABHD6, ATP2B4, HNRNPA2B1, CLTB, ISLR2, SNCG, PLEKHO2, TPP2, CDS2, TIMM29, SNX6, CC2D1A, GNAI1, CDKN1B, ETFDH, RIDA, EIF4A2, VPS50, GPHN, HAPLN1, HAPLN2, RAB1B, COPA, SYNGR3, IDH3A, ECH1, ANXA11, COX7C, SRP14, WDR17, SDHB, ELAVL4, AKT1, RPL8, CRYM, PSMB5, ATP8A1, NES, CCZ1, PGM2L1, GLUL, ATP5F1B, KCNIP4, SCYL1, RPS8, TPD52, MUSTN1, DPP6, GSPT1, HTRA1, SNX27, MBLAC2, EEF2, UFL1, CAMKV, SPTBN2, CADM3, NPTN, RHEB, SLC1A4, ADSL, PGAM1, MANF, DGLUCY, NEFH, CRK, SYNGR1, ESYT2, CDC50A, AGRN, GALE, PTPN11, YWHAH, CHGA, MBOAT7, EHD3, ROGDI, DDT, CCDC127, CAMK2D, CTBP1, EXOC4, DPP10, GIGYF2, HSD17B12, ATP5PD, SNRPC, FBXO41, PGLS, RGS7, ALDH6A1, HYCC2, TATDN1, RANBP6, ASNS, USP9X, CNDP1, LANCL1, NDUFV1, PDE2A, HAPLN4, NEFL, ACO2, NTPCR, PDIA4, AP3D1, MPP2, PPP1R7, UBA52, ACAT1, H3-7, GNAZ, KHSRP, DLAT, GPM6A, RAPGEF2, MYH10, OSBPL2, COPB2, TAB1, ADD3, BANF1, TRMT112, SLC22A17, GNPDA1, UBA5, ASRGL1, UQCRC1, VAT1L, LIN7C, EEF1D, AVL9, RBP1, PMP2, PRKCA, EIF3B, PCBP1, DBT, SYT2, SIRT5, IPO5, CLCN6, NDUFB6, ETFB, PSMB4, PC, TRAPPC8, DLG4, PLXNA1, RIN1, KLHL22, VPS4A, LSAMP, PMPCA, ISOC1, SLC6A7, PGM1, POMGNT2, PRKCG, BCAP31, MRPL45, LRRFIP2, PPA1, UBR4, PAIP1, MYO18A, GATM, HSPA4L, GUK1, CELF4, NUCB1, AP1G1, AHCYL1, SV2A, PSMG1, HARS1, CSPG5, HNRNPH1, PLCD3, CYFIP2, CAPN5, CNTN1, TPI1, ST13, GRIA2, MAG, NAGK, ALDH1L1, ACAN, ADAM22, ACTN1, VBP1, SEPTIN11, TMEM205, PTPA, ZYG11B, TUFM, PGK1, RPA3, SLC25A22, ADAR, PREPL, GSTK1, CFB, DNAJA1, LANCL2, WARS1, MAP4K4, RACK1, GRM1, RTN1, PTPRK, ALDH4A1, PACSIN1, INA, CADM1, NCAM2, CRKL, PSMD3, CAPZA2, HNRNPD, FLOT2, ENDOD1, SLC25A5, MIMS1, XRCC6, CD47, SH3GL3, PLCD1, PARP1, DIP2B, NCAM1, PLXNB1, PCCB, MRPS18B, COPG2, MTCH1, NCS1, CKAP5, GRIA3, TOM1, HSPA8, PACS2, RABGEF1, NUCLEOLIN, PSMD4, ACADM, ISCU, GOT1, COX5A, NHERF1, RRAS, CAPNS1, CNOT12, EEF1G, LY6H, BCL2L13, GAP43, CAST

Column: CTM2-15-e70449-s002.xlsx-Table_S16-Unnamed_399
Genes (345): PACS1, TXNDC17, CDH2, USP14, PGM1, PCBP3, CPE, CA4, ATP5F1B, OTUB1, ATP5F1A, ECH1, CPQ, RBP1, SLC1A3, ABR, BSN, RPS11, VPS51, NDUFB11, CRIP2, MVP, LDHB, PVALB, EPHA4, NAPG, TANC2, TMEM65, ENPP6, LLGL1, GRIA2, ACOT1, NECTIN1, ERP29, GNG4, MAPRE3, PFKM, ACYP2, PKP4, HAPLN2, NDUFV1, CASKIN1, CALB2, FLOT1, CHGA, MAPRE1, OSBP, ANLN, LIN7A, CNTN2, ANXA6, PRNP, HSPA4L, ACAN, QPRT, NCKAP1, CRK, HSPA12A, SLC24A2, SBDS, RDX, HAPLN1, RANBP1, YARS1, AHCY, SIPA1L1, AARS1, ASPH, HAPLN4, PCDH1, CAMKV, PTGDS, TCP1, CS, SH3GL3, PRKCG, SYNGAP1, GLTP, DIP2B, DLG2, STX12, RACK1, RYR2, KIF1A, RAB1B, RHOG, SNX2, UQCRC1, DMXL2, TNS1, PTK2, CAMK2D, APOD, PGM2L1, HNRNPA2B1, SLC8A2, CADM1, PRKACA, DPYSL2, GUK1, VAPA, MT-CO1, HSPD1, ACO2, PICALM, STRIP1, DPYSL4, CHL1, PEX14, UQCRC2, ANKS1B, DENR, MTMR12, CFL2, PPP1R9B, LGI3, CNP, ALDH7A1, LONRF2, HEBP1, CFL1, SYNPO, GPRIN1, RPLP0, GPM6A, SORBS2, STXBP5, REEP1, MRPL4, ZYX, ATP6V0D1, AJM1, TF, PADI2, COMTD1, CST3, LAP3, LAMTOR1, SCAMP5, LRRC57, CYC1, YWHAQ, PLXNA1, EEF1B2, CAMK4, MAP1S, H2BC7, ABCA2, IDH3G, CCZ1, NDUFB3, APBB1, CORO1A, GNA11, CADM4, HUWE1, PRKAA2, STRN3, GSN, GPD1, APIP, CSRP1, ATP5F1C, MAG, CACNA2D1, SCAI, TBC1D24, NRXN1, SYT7, ANK2, HADHA, STX1A, PLP1, RIMS3, ERLIN2, MAGI1, CD99, PRUNE2, PHF24, DLG1, NMT1, GLO1, HSD17B4, LANCL1, GAPDH, RARS1, CALB1, IDH3B, CTBP1, RUFY2, MBP, TMX1, HDGFL2, NOP58, PDE2A, NDUFS5, LDHA, GDI2, APRT, IMPA1, HTT, MTCL3, ACAT1, PGK1, ATCAY, PLA2G6, PCLO, CHN1, PGD, DCTN3, ATP1A3, EEF1A2, NCEH1, AKAP10, FTH1, FAM241B, PACSIN1, ERC2, KIF5B, NOLC1, INA, DLGAP1, IDH3A, ISG15, MPDU1, CBR1, PPA1, GATM, MCTS1, PLCB1, SYT2, NEFH, SNAP25, ICAM5, PCMT1, RRAS, TCEAL5, RTN1, DARS1, GRHPR, ENDOD1, TPI1, TOM1, CRYAB, CPNE8, SCCPDH, CKB, SLC30A3, HSPE1, SPACA1, SRI, NEFL, BAIAP2, TPP2, ALDOC, PSAT1, SHANK3, ITPKA, SNX4, DPP6, RPS8, RIMS1, ASNS, SYN2, KCTD16, TLN2, SCN2A, SYNGR1, GGA3, MADD, SLC44A1, PRDX3, L1CAM, PAICS, FMN2, RPL17, SLC1A4, USO1, CAMSAP3, SNRNP70, UBQLN1, PRR36, RAB35, PPFIA3, LY6H, VDAC2, DPP10, EPB41L1, GAP43, CAMKK2, PPFIA2, CAPRIN1, CHGB, CLTB, ADGRL3, PFDN5, ATP1B2, PMP2, NDUFB5, RUVBL1, NDUFC2, PPP3CB, NFASC, XPO7, RPS15, SYNGR3, SEMA7A, SLC25A5, PIGT, VCAN, TXN, KTN1, CA2, PLIN3, IPO9, EMD, SUB1, ARFIP1, RRBP1, CYLD, RPL7A, DNM1L, CPNE5, LINGO1, PARP1, SEPTIN4, RAB7A, CARNS1, NEFM, SIRT2, ERMN, TSC2, SRP14, ACLY, AARS2, RPL3, H1-5, RANGAP1, CCT7, CYFIP2, TKT, QDPR, RPL12, MOG, ACTR10

Column: CTM2-15-e70449-s002.xlsx-Table_S16-Unnamed_406
Genes (137): RPL17, NAPG, OGA, CKB, CLTB, EEF1B2, KTN1, RPN2, COPE, ASRGL1, SUPT16H, LSM8, SORBS2, PSD, GJB6, FLOT2, RANGAP1, MYADM, SYT2, SLC1A4, SLC6A7, NCAM2, CYFIP2, MTCH1, PRKAR2A, TMED9, PVALB, APBB1, GABRA1, HSPE1, ABI2, SHMT2, GPM6A, SLC25A46, RACK1, GNPDA2, DGKG, MECP2, RMDN3, RTCB, CHRM1, DGKA, MAGI1, NADK2, UQCRC1, RAB11FIP5, RPL28, NDUFS5, ATP5F1B, NDUFB3, NECTIN1, NDUFB5, SARS1, PPP3CB, PMP2, RYR2, HSPA9, ATCAY, ATP6V1B2, ACOX3, SDR39U1, TAOK1, ETFA, FKBP2, CNTN1, SLC44A2, KIF5B, NEFH, PSMC1, HEBP1, CPD, YARS1, ABCB7, SYNGR3, MATR3, IDH3G, PYCARD, TOMM40L, RPS8, APRT, PLXNA1, CRIP2, ACSBG1, CAMK4, HSPA12A, RPS25, GNAI2, AARS2, ACAN, TAF15, GOLPH3, PANX1, SSB, RPL36AL, NASP, PITHD1, CACNA2D1, PRELP, HSPA4L, FKBP5, CTTN, AJM1, RALB, STX8, CAMK2D, CDV3, IDE, LINGO1, TMX1, NDUFA10, TKT, WASF1, RNF126, FH, MT-CO1, PTGDS, INPP5K, PLPP3, EPHA4, GDI2, SIPA1L1, SPARC, TOM1, CACNA1E, NAPEPLD, SNTA1, MCCC2, ACO2, PRKACA, SCN2A, PCMT1, NDUFC2, NUBP2, AARS1, SHANK2, PANK2, ACAD9

Column: CTM2-15-e70449-s002.xlsx-Table_S16-Unnamed_413
Genes (112): MACROH2A2, RPL17, RBM4, RAB7A, MTX3, SUB1, NADK2, LIMK1, COX7B, LMBRD2, CCDC6, ARHGAP32, BRINP1, NAPEPLD, TMX1, PPP2R5C, ILKAP, SLC44A1, MT2A, KATNB1, ESYT1, PDCD6, PSMA2, SERPINC1, TRIM23, ERP29, TAOK1, LAMP2, GNPDA2, SLC6A7, NDUFAF6, SIPA1L1, RGS12, VWA5A, RETSAT, CYC1, FYN, MECR, CD99L2, BLOC1S2, NDUFB11, RFK, SAR1A, RPL36, AKAP10, GDPD1, ATAT1, PFDN2, DCTN4, TBCK, PCMT1, HEXB, PRDX3, SFXN3, PLCL1, HSPA4L, MRPL46, TNS1, ARAP1, PIR, MYL6B, OSBP, NDUFB5, RDX, CAMK2D, RABGEF1, PIP4K2C, APOL2, PPP1R14C, RPL36AL, SORBS2, PIGT, ASPA, RNF126, FAM241B, LETM1, CHN1, ECI2, RAB11FIP5, NDUFAF7, ATCAY, ANKS1B, SMC1A, MRPS25, DNM2, REEP1, CBL, NUDT9, RACK1, DGKG, LTA4H, HEBP1, PTGDS, SRR, ENDOD1, EPHA4, ADCY9, ATP5MG, MATR3, CBR1, BTF3, TRIM46, COL1A1, DHTKD1, TRPM1, ANXA11, PCNP, KGD4, PTRHD1, RPS25, STX8, ALDH1L1

Column: CTM2-15-e70449-s002.xlsx-Table_S16-Unnamed_420
Genes (227): LPGAT1, RABGGTB, ATP6V1B2, AP2S1, AP3B2, RPL22, ERP29, MAP1B, NUDT9, EIF2B4, HADHB, TMEM132A, NECAP1, CPNE5, IGSF8, PRKAR2B, NDUFS6, COX7B, PEA15, NDUFAF7, AP2B1, GLRX, TSLIG3A, MRPL4, BRINP1, MAGI1, PTPRN, GLUL, VARS1, PVALB, TFAM, NRXN2, FAM241B, CPT1A, TSC2, CRYM, TAOK1, CERS1, CLTC, STAMBP, LAMP5, CAMKK2, NECAB2, PFDN2, ATP1A1, HADHA, IMPA1, GABRA1, ARPC5L, DRG1, CST3, RPH3A, RAB5B, SLC2A3, AUH, GUCY1A1, DARS2, FRY, DKK3, HNRNPR, SUPT16H, ZRANB2, GPM6B, NPTXR, EPRS1, TAGLN2, TRIM46, MAPK1, SEPTIN7, ACAA2, ACSL6, ELP3, MAL2, CKMT1B, NIPSNAP2, LSM8, GJB6, PDE2A, CNTNAP2, AGTPBP1, DPYSL3, OAT, GARS1, ANXA7, GYS1, TLN2, NOP58, RPL21, RPS3, PITHD1, TMA7, IQSEC2, CENPV, PDK1, ACTR2, LSAMP, ACYP2, CANX, PPP1R1B, HDGFL2, CTSD, CSNK2A2, CEND1, ACADVL, SYN2, LY6H, MESD, PMP2, RASGRF2, NEFH, GALM, FLOT1, REEP1, NGEF, EPN1, DHTKD1, PPFIA3, CAMSAP3, PFDN6, MTCH1, TMX1, LZTFL1, TUBA8, CRMP1, RAB5C, PRPS1, SLC30A3, RABGAP1, OTUB1, SIPA1L1, CBR1, HPCA, GDA, NPTX1, FAHD2A, PKP4, SNRNP70, SLC24A2, WFS1, AGRN, PRKCG, SMU1, SEC11C, WDR82, NDUFAF4, PRKAG2, GNPDA2, ATP5PO, QPRT, APOE, SNCA, HEBP1, TRHDE, PLCB1, VAT1L, LGI3, PRKRA, FLOT2, NRBP2, CASTOR2, RAP2B, PTGDS, YJEFN3, HPRT1, SFXN1, DDX3X, CPNE6, H3-7, CEP170B, TPRG1L, COQ8A, SCAMP4, SFXN3, SDHAF4, UBA1, PIGT, LRPAP1, SVOP, CNTNAP4, LHPP, PSAP, ACO2, RGS6, RPS14, EZR, SH3PXD2A, AP2A2, PSMD11, TST, PIR, RANGAP1, ADCY9, ALDH1A1, LTA4H, HYOU1, WDR26, CPQ, CDC42EP1, PDCD6, SLC17A6, CDH13, SSB, PHACTR1, IGSF9B, CNTN2, MSN, RAB18, TPPP3, STX1A, NDUFS3, PALM, PGM1, ALDH6A1, EPHB2, STOM, DPYSL5, CAPRIN1, EHD3, SEPTIN2, STX8, HAPLN4, GMPR2, PC, NCLN, SUB1, ATP8A1, PCMT1

Column: CTM2-15-e70449-s002.xlsx-Table_S16-Unnamed_427
Genes (177): LMNA, GSPT1, SIPA1L1, RPL12, CD9, PIP5K1C, COPS7A, PSMB4, MAP4K4, SHANK2, CNTNAP4, H4C2, MVP, MCRIP1, TAB1, KCTD16, CCZ1, TJP2, TPPP, NPTN, SLC32A1, HEBP1, TKFC, BRINP1, GRIN1, ERLIN2, TFAM, PGAM1, PLCB1, NAGK, LAMA5, NDUFS6, H2AZ2, APOH, CFB, GLUL, YWHAQ, NDRG4, PLEKHO2, JMJD7, BANF1, SYNGAP1, CBR1, STXBP5, SCAMP4, MOG, COPB2, ECH1, IDH3A, SPTBN2, RAB5C, PPP2R1A, CNTNAP2, SNX27, HP1BP3, RPH3A, PLIN3, ERC2, RPL28, CRIP2, EFHD2, CTSD, TNC, COPS2, NTM, CASKIN1, KALRN, CACNA2D1, RAB4B, RGS12, CAPN2, PCMT1, APRT, HDGF, LLGL1, RPL17, RTRAF, TALDO1, ITIH4, GFAP, SPP1, SHTN1, TMEM70, LSM8, ALDH6A1, AUH, NUMA1, NFASC, PSME2, ILF2, ISOC1, ACSL6, GSN, H1-4, BAIAP2, WIPF3, APOL2, CAPZB, TP53BP1, CRYM, SRP14, LAMP2, RAB5B, TM9SF3, APBB1, GABRB2, ARHGAP44, RASGRF2, ALDH7A1, AGT, PSMC6, PTGDS, HAPLN4, RPL36, CPT1A, H3-3A, AK5, NUBP2, ACADM, ORM2, ACTN2, CD99, RAB39B, GSTO1, ATAT1, DENND4B, ABLIM2, EFHD1, A1BG, PRPF8, STOM, STOML2, STX8, LONP1, TUBA8, RAB3B, PRDX6, CHRM1, NIT2, UBA1, AGTPBP1, PRKRA, RRBP1, PLD3, CSPG5, FN3KRP, RAB2B, CRAT, EEF1G, RPL36AL, PPP3CB, ANXA11, CDH13, PEA15, AP2S1, ETFB, ASPA, HLA-B, TTC19, ARMC10, COA6, GNPDA2, PHYHD1, BLVRB, COX17, SETD7, GIGYF2, PCLO, NTPCR, STX1B, PPP1R14A, IGSF8, SOD1, COMMD3, UBA2, ARL8B, MAP2

Column: CTM2-15-e70449-s002.xlsx-Table_S16-Unnamed_434
Genes (560): PCBP3, LIN7C, RGS6, HSPA2, SNU13, PLS3, SLC8A2, PRDX1, TLN2, H4C2, CYB5R2, DLGAP3, BRK1, GABRB2, PPA1, UBA2, PCSK1N, CTNNA1, SYT2, HNRNPK, AP2B1, EPB41L2, CASKIN1, STXBP5, HBD, LHPP, NCKAP1, RNH1, KRT1, GRIA2, PPP1R9B, DARS2, NPTXR, PEX14, IPO5, RPL17, ERH, UBA1, FXYD6, H2AZ2, HAPLN2, PCBP1, NRCAM, MYEF2, YWHAQ, PGM2L1, NUMA1, EFR3B, PPIB, NAPG, ABHD11, PIP5K1C, PALM, CARMIL2, SFPQ, HTT, HBA2, PRDX3, SYNGAP1, MTAP, AP2S1, PLXNA4, DGKB, HNRNPR, DBNL, NCEH1, MPST, LMNB1, LDHA, NRN1, HBB, WDR13, ADRM1, PARK7, CPE, HLA-A, RTRAF, NT5DC3, VPS13D, SPTBN2, CAP1, CNKSR2, SYNJ1, QDPR, TCEAL5, USP7, TMEM121B, OXR1, DLG2, EFHD1, EIF4A2, KYAT3, HMOX2, ANKS1B, PLBD2, RRBP1, PDIA6, AP3B2, PAK3, SF3A1, SYNGR3, CBR1, RPS8, DBN1, GCLC, MARCKSL1, TBC1D24, NRBP2, NDUFB8, RDX, GSTO1, CACNA2D1, HNRNPC, ANXA5, ILF2, MECP2, LY6H, EPHA4, MAGI1, KALRN, KHDRBS1, TLN1, CPQ, DFFA, SLC17A7, PCLO, TJP2, AK5, NPM1, SLC25A46, HNRNPU, PABPC1, LUC7L2, OPCML, CCDC6, CFL2, RAB14, PARP1, GNG4, TMX3, ABR, RASGRF2, PANK4, ANP32A, PDK3, DPP6, HNRNPM, PPP2R1A, ASPA, DYNC1I1, BLVRB, PRRT2, CORO1A, ICAM5, NCAM2, HEBP1, CSDE1, FARSB, ACAD9, IMPA1, CAPN2, TMEM65, PTGDS, BCAS1, LTA4H, HSP90AA1, KTN1, PPM1A, PLXNA1, HNRNPA2B1, ENPP6, MAPK3, GAP43, PANK2, PRKDC, ATOX1, FABP3, ANLN, ATP6V1E1, QKI, SYT7, HERC4, RAB1B, KIF5B, WASF1, LAMB2, EEF1A1, SCRN3, RHOG, PSD3, PSAT1, UBXN1, GNPDA2, GGT7, DDX1, BKGD, HSDL2, NEFM, RPS13, GNG2, PPT1, PSMA2, AARS2, IRGQ, DHX9, PEBP1, LINGO1, PVALB, SH3GLB2, PTK2, SCAMP1, ABCB7, RPS18, CRACDL, DPY19L1, ELAVL4, GSTM1, DIP2B, CNTN1, ALDH1A1, RPL4, SNCG, VPS35, WDR7, GIT1, FTO, ANXA1, POMGNT2, SLC25A22, NCAN, ATP8A1, PRKAA2, DYNC1LI1, BCAT1, CHL1, GLTP, CYFIP1, DCPS, STX7, ARHGAP1, HDGF, CCZ1, PLIN3, CHCHD6, MTMR12, UBA3, GRHPR, SYNGR1, CYFIP2, ACP1, BABAM2, GDI2, NRXN1, PTMA, ALDH7A1, SYN2, BCKDK, L1CAM, CYB5R1, RTN3, ULK3, MYO1D, CTNND2, DYNC1I2, ZYX, CACNA1E, DLGAP1, ATP2B1, COA6, SEPTIN3, FUBP3, SRSF1, ANXA2, RAB3C, SYNPO, CDH13, SYT1, RAP2A, INPP4A, MPP1, APMAP, HNRNPL, TPRG1L, CHGB, SYN1, TKFC, TRIM28, CRYAB, HSPA4L, GDAP1L1, ARPP19, DKK3, RETREG2, RPL12, DDB1, CAMK4, APEX1, NTMT1, RAP1GDS1, DMTN, CRYM, PRPF8, ARHGAP35, RACK1, ARL6IP1, PPP2R5E, NECAB2, DNAJB11, SLC6A7, ACLY, SYN3, SRI, TSLIG3B, SNRNP200, SRSF2, ANK2, RPS9, CD99L2, CEP170B, BCAS3, PACS1, HP1BP3, ST13, INA, GAB1, ACAN, GABRA1, APBB1, FLNA, GAA, SRSF3, SAR1A, NUDT5, CERS1, ADD3, NDRG4, CA2, ME1, COTL1, LAP3, SOD1, LMNB2, GLRX, MBP, ACSS1, PYGB, GSN, CPNE5, COPS7A, RBMX, PKM, NFS1, HNRNPH1, BSN, AJM1, PAK1, CLU, XRCC5, PGD, ATP2B4, MAG, ILF3, LGI3, GPM6A, LPP, ATP6V1A, MAP2, SNRPB, PARVA, MVP, FKBP3, EIF4A1, VGF, RTN1, SNRPA1, EZR, H1-0, PTPRS, CAT, MAP2K6, FTL, SFXN1, EPN1, KCNAB2, ERMN, CACNG3, H3-3A, SLC44A2, SEPTIN10, PPP3CB, TOMM34, PIP4K2A, RTCB, MYLK, DDX39B, HNRNPUL2, SHANK2, SIRPA, PMP2, SEPTIN8, MBOAT7, MBLAC2, ADAR, UCHL1, DMXL2, HYOU1, H2BC7, SIRT2, FAM241B, MAPK1, API5, NAPB, PHF24, HSPA1B, LSAMP, CNP, DNM1L, LMNA, PIP4K2C, HNRNPAB, RAP1GAP2, TPP2, ARHGEF7, TUBB, PHGDH, PCP4, DPP10, PYGM, MYH9, TST, SV2B, PRXL2A, CRIP2, COMTD1, NEFL, CDC42EP1, SCN2A, MPP2, PLD3, PTK2B, NCOA7, FTH1, DDX17, TSTD1, OCRL, PRKACA, GPRIN1, NDUFS3, LAMC1, EEF1A2, SEPTIN4, CLIC4, ITGB8, SF3B3, GABBR2, CTTN, ABI2, B2M, RAB3GAP1, PFKFB2, ACACA, TNS1, TPM1, STX12, IGSF21, DPYSL2, PCDH1, HSPA9, NCAM1, ERLIN2, RSU1, FBXL16, ATCAY, CARNS1, TAX1BP3, CAMKK2, NECTIN1, MYH14, CMTM5, RAB35, WNK1, AP2A1, PGAM1, ACTN2, NEFH, PTPRN, PLEKHB1, HSD17B4, H1-4, CNTN2, JPT1, VCP, ATP6V1H, CNDP2, RPA1, SHMT2, PCMT1, PIK3CA, HEBP2, SLC1A4, RANBP6, EEF1D, SRP9, ACTR10, PI4KA, SLC30A3, PLP1, PRKCG, VPS26B, FUS, LAMA5, PRDX6, NIPSNAP2, LLGL1, CAMK2D, NUMBL, CA4, GDA, ACSS2, PGK1, XRCC6, TALDO1, CD9, SHTN1, OLA1, TPR, THRAP3, MACROH2A1, GSK3B, PDE2A, NPTX1, TPP1, GFAP, SGSM1, OLFM3, NUCLEOLIN, ME3, NACA, SFXN3, SH3GL2, STXBP5L, GNAO1, PLCB1, VPS53, MOG, ATL1, GDAP1, NDRG3, BAIAP2, UBQLN1, FAM81A, ATP6V0A1, ATP6V0D1, AARS1, PACSIN1, CUL2, SH3GL3, COMMD3, PADI2, ANXA6

Column: CTM2-15-e70449-s002.xlsx-Table_S16-Unnamed_441
Genes (494): RHOG, SLC25A13, OSBP, PIP5K1C, TKT, SYT7, MTAP, APBB1, MPP2, PRKACA, CSRP1, CPQ, CAPZA1, CAMK2A, CYB5R1, PSMB4, HSD17B4, PYGM, TAGLN3, SYNGAP1, ERLIN2, KTN1, ELMO1, FXYD6, CAPS, L1CAM, UBA2, PRPF8, NEFL, CORO1A, DIRAS1, WDR7, SEPTIN10, INPP5K, HP1BP3, ITGA6, SNX6, AK5, PSMA2, BLVRB, EIF1AX, SHTN1, ATP6V0C, ATOX1, WDFY1, ENDOD1, PPP3CB, FLNA, ATP6V1E1, FBLN1, CPPED1, CIT, PYURF, RBP1, PCSK1N, CYB5R2, CADPS, FN3K, HYOU1, TPR, SORBS2, SNU13, WDR13, SCN2A, C8orf82, TSLIG3B, PLEKHB1, NELL2, ACLY, MECP2, PIGT, SCAMP4, KIF5B, NFASC, TKFC, DBN1, PSMC1, RASGRF2, AP3B2, PTGDS, CD99L2, ARF5, PPP1R9B, MPST, RPN1, EXOC5, PTBP1, ARFGAP1, PRRT2, NPTXR, COMMD3, FLNB, NDRG1, NECAP1, GPRIN1, MBP, PGM1, CAT, H2BC7, DGKZ, MADD, ATP6V1A, MAP2, GAA, RPL17, CRYL1, CTBP1, CAMKV, CKMT1B, ASPA, GABBR2, CDC42EP1, PKIA, PGD, CHGB, HSPA2, DDAH2, BCKDK, CARNS1, NUMA1, ENPP6, GPD1, PPT1, LANCL1, ERC2, PPIB, MPP1, SHANK3, ALDH1A1, NUCLEOLIN, CTNND2, ABI2, FAM241B, PCLO, GDI2, ITSN1, KCTD16, F3, PHGDH, SDHAF4, MAP6, TLN1, OPCML, UBE4A, FLOT2, ARHGAP1, PRKRA, UBA1, PTMS, BAIAP2, ZYX, TOP2B, MT3, CFL2, CYFIP1, RAB35, GRHPR, TPPP, MOG, MVP, HNRNPK, DNM1, SH3GL3, SLC20A2, TTLL12, F13A1, GNG4, BCAS1, ALDH7A1, CACNG3, ANXA5, SEPTIN3, VPS35, GSTO1, HAPLN2, DBNL, TMX1, OSBPL1A, PCMT1, GDA, GIT1, KHSRP, SCO1, STX7, SDSL, PHF24, CRACDL, STOM, COA6, CAMK2D, TAGLN2, ABLIM2, LY6H, IPO7, COMT, ARHGAP35, RPL4, SLC8A2, HEBP1, PGK1, RTN1, IQGAP1, PARVA, NAPG, NECAB2, ACTR1B, HDGF, SYN3, ADGRL1, DYNC1I2, YWHAH, H4C2, PPM1A, PGM2L1, NFS1, ANXA2, CNTN2, GLTP, EPB41L1, EIF5B, LAMP2, SLC17A7, LSAMP, DPP6, SYNGR3, CNTN1, MECR, CPNE5, GAP43, DNM1L, DPP10, GNG5, PDE1B, PLXNA1, SLC1A4, RPL22, EFHD1, FABP3, ACTN1, CBR1, RNH1, SYNJ1, AMER2, STXBP5, ATP6V0A1, MACROH2A1, PUF60, ROCK2, NIPSNAP2, CRIP2, DDX6, LIN7C, APMAP, AKAP10, DARS2, MYLK, HSPA4, CDH13, ICAM5, BCAT1, PMP2, HNRNPA2B1, NECTIN1, SH3GLB2, MVD, PADI2, PKM, SYNPO, PLCD1, CALD1, DMWD, PARP1, PRKAR1A, CA2, SBDS, FARSA, SEPTIN4, PTPRK, MYO1D, PAICS, H1-4, CTTN, NEFM, APIP, DNPEP, SYT1, HRAS, NUMBL, NCAM2, SNCG, PLP1, SH3GL2, EFTUD2, CDK14, TBC1D24, LCP1, AP2A1, CCDC6, SNRPD3, STX12, KCNAB2, ANXA11, PCDH1, ATP2B4, ACAA1, TP53BP1, SIRPA, LMNB2, ISOC1, ANXA6, RAB6B, HADHA, GPC1, SORBS1, IQSEC2, RPH3A, CASKIN1, AMPD3, OLFM1, NAXE, KCNA2, NEFH, SYN2, PTPRZ1, TOMM40, GSN, CHDH, CD9, EEA1, SARS1, CCK, DIP2B, RAB3C, CAMK4, GRIA2, MAG, CA4, MTHFD1, PRKCG, ADD2, PLXNA4, NTM, ATP2B1, FERMT2, CYFIP2, FLOT1, ANLN, PACSIN1, XRCC6, ANK2, HSPA1B, H1-0, ARCN1, CHCHD6, DMXL2, IGSF21, ABCA2, CD99, RRBP1, RPL12, LIN7A, AP3M2, LLGL1, BIN1, PLA2G6, CEP170B, MGLL, HNRNPM, PDE2A, OPALIN, BANF1, SEPTIN5, PLS3, SEPTIN11, CRYAB, BKGD, CBL, HSD17B12, LGI1, GART, TARS3, VPS26B, TMT1A, EPHA4, JPT1, RPSA, EIF2B4, CNDP2, NSF, GAN, RDX, DDX39B, MRI1, HBB, SLC27A1, PLD3, FBXL16, CLASP2, SHANK2, LAP3, GPM6A, GNG2, H1-2, LGI3, INF2, TLN2, APOD, HNRNPU, CHL1, SMAP2, NRXN1, ACTN2, C2CD4C, TPP1, DLG4, ERMN, PANK4, ANKS1B, CNP, PLIN3, CLIC4, DGKB, DHX9, PSD3, CTNNA2, PCBP1, DDOST, PDIA6, PIP4K2A, ACAN, HNRNPC, MYH14, PLCB1, C1orf198, XRCC5, NDUFB2, CRAT, PRELP, RPL36, GCLC, SCG3, SIRT2, ITPKA, LASP1, PMPCB, ITPR1, DLGAP1, NPTN, TALDO1, ATCAY, MARCKSL1, NAMPT, DMTN, ATL1, ILF2, DLG2, WASF1, EPHB2, MSN, DPYSL2, NPM1, HNRNPR, AP2B1, NPTX1, LMNA, TNC, SLC30A3, CACNA2D1, SERPINB6, QKI, SLC44A1, BSN, QDPR, AARS1, PACS1, PRKDC, ME1, AJM1, NARS1, AP2M1, FMNL2, FARSB, INA, PABPC1, SYN1, PAK1, HBA2, MAP4, CAPN2, TJP2, PTMA, IARS1, ME3, EPB41L2

Column: CTM2-15-e70449-s002.xlsx-Table_S16-Unnamed_448
Genes (342): SYNGR1, FXR2, NLGN2, DBT, LIN7C, ANKS1B, PHF24, PTBP1, BCAS1, DARS1, USP9X, SLC6A7, PIP5K1C, MPV17, POMGNT2, XPO1, CA2, ATP2B4, PTPRZ1, PTPRK, CADM4, MTCH1, L1CAM, GFAP, FXR1, ADD2, ST13, RAB7A, PADI2, CELF4, NEFL, ATP2B3, DDAH2, SYNGAP1, DLG4, MUSTN1, RAB1B, CDH13, H3-7, PARP1, IMPA1, OMG, CRK, PPP3CB, NFASC, CYFIP2, DLGAP4, DPYSL2, CSRP1, APIP, PLXNA1, UBA2, NECTIN1, CTTN, RANBP6, RBP1, TXNDC17, PDCD6, CRELD1, LY6H, LDHB, EPB41L3, SEPTIN4, ZYX, PPA2, HSPB6, DPP6, SHTN1, PLXNB1, FAM107B, LANCL1, CRYL1, LRRFIP2, SH3GL3, PHGDH, AK5, LINGO1, ADSL, KIF5B, HTRA1, RPN2, DNM1L, MYLK, PSMC1, TNC, DBNL, TOM1, PKM, SNRPC, PCCB, CD99, CFL2, COPA, ILF2, ASPA, TPP1, MYADM, PFDN2, MTX3, SCN2A, GRIA2, GUK1, PLD3, HAPLN2, RTCB, SYNPO, BAIAP2, TRIM46, CRYAB, PCMT1, RIDA, SCYL1, DLG2, ACSF3, ARAP1, ATP2B1, QDPR, ATCAY, KIF3A, HEPACAM, TRIM28, PACSIN1, SEPTIN11, RTN1, FLOT1, API5, ACTN2, CADM1, MAT2B, CACNA2D1, DIP2B, HNRNPR, PGLS, DDX17, TKT, ARL8A, HDHD3, DMXL2, NRBP2, ENDOD1, CHCHD6, TRMT112, PRKCG, CDV3, PMP2, HNRNPA1, CAMK1D, TAOK1, RNH1, GJB6, SNAP25, FLOT2, CBR1, SLC1A4, PLP1, CRIP2, CNPY3, EPHB2, MVP, RRAS, MIMS1, CKB, SYNJ1, TMEM65, SRSF7, PI4KA, LHPP, ALDH7A1, VPS4A, RAB6B, SEPTIN8, SNCG, PSMD4, CAPS, EIF2B4, RNMT, RPS8, PLCD1, ATP8A1, HNRNPA2B1, SV2A, SYNGR3, ACTG1, LGI1, PGK1, XPO4, BLVRA, PGM2L1, ARPC2, MAP4, SCAMP4, CDC42EP1, ASRGL1, MGLL, MCCC2, LSM8, SYT7, HLA-A, RTN4IP1, DARS2, SLC1A3, PYGM, SEC23IP, MRI1, SLC8A2, OPCML, PDK3, KHSRP, TBC1D24, OLFM3, PTGDS, EXOC6B, NUCLEOLIN, H1-4, GRIA3, PLIN3, NCAM2, PSAT1, HSPA2, CIRBP, ZYG11B, EPB41L2, ERMN, GSTO1, PDE2A, EIF4A2, HMGA1, LSAMP, PLCB1, GCLM, RABGEF1, PSMA2, OTUB1, PARK7, H2BC7, CAPRIN1, RASGRF2, NMT1, SDHB, TPI1, CSNK1D, MPP2, STRN3, PLA2G6, SYT2, AMER2, PGD, NEFH, PPA1, EIF3B, ABCE1, EIF3I, CPSF7, CLASP1, CLTB, CAMKK2, PRDX6, GPM6A, TBC1D13, TUBA8, CAMK2D, CAMKV, GRHPR, CYB5R3, SLC44A1, SLC25A12, TJP2, MBP, CPQ, CALB1, ACTN1, VCAN, ANK2, KYAT3, TALDO1, ABHD14B, UBA1, IGSF8, PEBP1, MYH10, PRDX1, YWHAH, SNU13, RBMX, SIRT2, KTN1, SFXN1, NCKAP1, PPP1R9B, FAF2, HNRNPU, ARPP19, VKORC1L1, TUBA3C, ELAVL4, RPL12, CNOT12, PSPC1, SUPT16H, ACAN, GALE, RPL22, PREPL, COMMD3, ERP29, SPRYD4, GSN, SOD1, HNRNPH1, SYP, CPD, CHGB, CRAT, GAP43, GATM, MAG, DAZAP1, DPP10, RDX, IST1, TMEM109, EPHA4, OXR1, INA, STXBP5, VAPA, SUB1, BSCL2, GPD1, SEPTIN3, AVL9, HSPA4L, NRXN1, SNX6, MAP2, RGS7BP, PITHD1, EPHB6, APBB1, STX8, SV2B, HSPA1B

Column: CTM2-15-e70449-s002.xlsx-Table_S16-Unnamed_455
Genes (255): MAP2K1, HNRNPF, QPRT, COX5B, DLST, TBCA, OPLAH, AHCY, NDUFAF6, ATP5F1D, PICALM, ASTN1, RPS11, NUTF2, ACO2, VPS50, RRAS, SNCA, CAMK2D, AARSD1, ACAT1, ATE1, KARS1, AGK, CCT7, PPP1R2, REEP1, TTLL12, HIBCH, ACSL3, FHIT, MAP1S, MTURN, HSPE1, DDX17, SSBP1, PSMD8, SBF1, MOGS, GHDC, UQCRC1, IAH1, SRI, LGI3, RPL13A, MRPS6, HP, IDH3A, NEFM, PHB2, CDC42BPB, EEF1B2, DNM3, ARFGEF3, ACTL6B, HAPLN4, RPL4, RPL7, CAMSAP3, NUDCD3, PMP2, ATP1B1, NDUFS6, NDUFAF7, CAMKV, CST3, OAT, APBB1, SLC24A2, FH, PLA2G6, TPI1, RO60, GNG4, TBC1D24, NDUFA7, ATP5F1B, HSPD1, EEF1A2, CAPRIN1, RARS1, PRKCE, CDH2, FBXO41, CS, RTN1, UGGT1, DDX6, EXOC1, GPX4, RAPGEF4, NSF, ATP1B2, BOLA2B, SOD2, USP14, SRPK2, RTN4, CNBP, ABR, NCKAP1, CYFIP2, HAPLN1, SLC25A5, IMPA1, PPP3CC, PIP4P2, SYT2, NAP1L1, CALB1, RBP1, UQCRC2, HNRNPA1, PLPP3, GAP43, CAMK4, MTMR12, FLOT2, RCAN2, NEFH, GGA3, C2CD4C, LDHA, IVD, FTO, CORO1B, RPS29, DPP10, PPM1A, NECTIN1, NDUFS5, TCP1, PSMD7, SORBS2, IDH2, TAX1BP3, NMT1, PPP1R1B, TCEAL5, PCBP3, PTBP1, PCBP1, NFU1, GAPDH, HADHB, LRBA, SLC30A3, CNTNAP2, MTCL3, DLG1, RPL26, FABP7, ANKRD34A, PRUNE2, HTT, CADM1, ANK2, LAMTOR1, SEC23A, CHGA, WDR11, CAMK1, L1CAM, NAPG, RPL34, SLC25A27, TOM1, DDAH1, HINT1, CRK, PVALB, UBR4, HP1BP3, RCN2, SNX4, RAB1B, STRAP, PPFIA2, VAPA, MADD, NEFL, PTK2B, CAMKK1, HUWE1, ENO1, PNPT1, DSTN, DCTN3, FABP3, AARS1, ANP32B, SRSF2, RYR2, XRCC5, YARS1, RIPOR1, NDUFV1, ACAN, GNA11, EIF5A, TNPO3, NME1, ARFIP1, TF, ECH1, OPA1, CA4, ALDOC, FTH1, PRKACA, FMN2, NDUFA6, MOXD1, MTMR1, MAPK3, CNKSR3, ATP5F1C, HSPA4L, NBEA, CDS2, CADM3, ASL, CTNNA2, CAMKK2, DOCK4, PMM1, EIF2S1, CTNND1, DENR, SHANK3, DIRAS2, STX1A, GRPEL1, ATP5F1A, DPYSL3, EFTUD2, CPNE8, HSPA12A, MDH1, CORO1C, UBQLN1, CETN2, MAPRE1, COPS3, TST, VPS51, XPO7, DHX9, NT5C1A, MAPRE3, NGEF, IST1, ICAM5, ACYP2, CSDE1

Column: CTM2-15-e70449-s002.xlsx-Table_S16-Unnamed_462
Genes (220): GNG4, RPL13A, NEFH, EPHB6, GNAI3, TOM1, HADHB, H3-7, PDIA3, SLC25A23, CORO1C, FKBP3, SYT12, TBC1D17, MIEN1, AGK, CNTNAP2, HYCC2, ATP5F1B, NME1, CDV3, SPARCL1, COPS4, TPRG1L, CTNND1, NSF, PIP4P2, RYR2, PRKDC, TMEM126A, LLGL1, NCOA7, FHIT, RPL4, PHYHD1, PTGES3, SRSF2, MTCH2, DNM3, IARS2, DPYSL3, EEF1A2, SYT2, PSMA1, ADCY1, AQP4, RCN2, ECH1, IDH3A, AP3S2, DOCK4, ITPKA, KARS1, SNCA, FBLN1, XRCC5, NUMA1, NAPEPLD, FABP3, HNRNPA1, UQCRC2, PHGDH, PRKACA, CKMT1B, NDRG3, HINT1, HSD17B4, GNAI2, AQP1, PLA2G6, XRCC6, ELMO1, IST1, EEA1, ATP5MK, OGA, CACNA2D1, PRKAR1A, APPL1, FKBP2, PHB2, P2RX7, NUBP2, XPNPEP1, DDAH1, CADM3, DDX39B, MAP2, MAP1S, PITHD1, IGSF8, PALM, HAPLN4, CNTNAP1, NDUFV1, GNA13, HMOX2, AK4, GDA, JMJD7, DNPEP, TNC, HSPA12A, HSPA9, ANKFY1, SSBP1, RNF123, HSPG2, IPO7, STRAP, RMC1, PLS3, ACAN, TMED9, NDUFS1, CPPED1, BOLA2B, SUCLA2, SLC25A12, CCDC127, UQCRC1, HYOU1, CBX5, KIFBP, GHDC, DHX9, FABP7, MACROH2A1, EXOC1, TJP2, NAPG, ATP5F1D, GOT1, NDUFS5, STAT1, AGTPBP1, SOD2, NBAS, GRPEL1, ADAM10, ISCU, COX5A, FLOT2, PLEKHB1, FARSB, MOG, PRDX6, TAF15, BGN, SDC4, ISCA1, RPL7, TNPO1, APBB1, TST, HSPE1, HP1BP3, EHD3, NPEPPS, PLXNA1, AMPH, MYO1C, MAP2K1, DLST, FBXO41, ANKMY2, WASF1, RGS7, RAB11B, MARCKSL1, ATP5F1A, CLDN11, KIAA0513, SLC44A1, VTN, ASAH1, ACTL6B, MTARC2, SLC44A2, GNAS, EPHA4, GOLPH3, MAOB, NFU1, FH, PLPP3, SYNJ1, OXR1, SCG3, PIP4K2A, FSCN1, VGF, ECHS1, IPO5, SLC2A1, SLC25A20, PRRT1, NDUFA7, UROS, PHB1, ACOT13, COMT, ABCD3, TPPP3, TBC1D5, RUFY2, TRAPPC10, BSG, IGLON5, AZGP1, COPS3, NTM, CAMKK1, ACO2, RAP1GDS1, RPS11, UCHL1, BCL2L13, MAOA, EIF4G2

Column: CTM2-15-e70449-s002.xlsx-Table_S16-Unnamed_469
Genes (311): NECTIN1, RAB35, ILF2, HNRNPUL2, TMEM65, STX7, NIPSNAP3B, MYH9, ICAM5, INA, DDX39B, ERC1, NUDCD3, PRDX3, VGF, DPP6, BABAM2, CAT, CNTN1, MPP2, HNRNPR, GABRB2, RPA1, HBA2, GIT1, PDK3, H1-0, CPNE5, CHL1, PYGB, SRI, CRIP2, TSLIG3B, EIF3B, RAB1B, ABHD10, SIRPA, ACTN2, NPEPPS, RPS13, NEFL, CRIP1, DKK3, CFL2, CPLX2, EZR, SYNPO, PTK2B, FUS, GATD3, NUDT3, GABBR1, PYGM, SYNGAP1, LSAMP, HSPA1B, SLC7A14, PEBP1, CNTNAP2, ACAN, RPL7, ARHGAP1, TRIM28, AP2A1, PTPRN, KLC1, L1CAM, CTNND2, ATP6V0A1, CADM3, LINGO1, EIF4A3, H2AC6, BLVRB, CA2, TKFC, YWHAG, APBB1, XRCC5, HNRNPA0, SPR, ARFGEF3, HNRNPC, ACTR1B, SDHC, NCEH1, RNASET2, UBQLN1, ADCY5, AQP1, GNAO1, LAMC1, HSPA2, EEF1B2, NUCKS1, PVALB, PRMT8, H1-4, GSN, HNRNPL, ANXA1, PRKCG, CLU, BDH2, CRYM, DDX1, NFU1, GSTO1, DMXL2, CDH13, EPB41L2, MARCHF5, EIF4A2, HP1BP3, NACA, ME3, LDHA, ANXA2, DDX17, AK5, IVD, ME1, TLN2, IPO5, HNRNPM, PIP5K1C, GGT7, ATL1, SLC44A2, RPL4, MPP1, ELAVL1, GDAP1, OPCML, COX17, CAMK4, DNAJB11, RPS14, RAB3C, HTT, TPR, ARHGAP35, MAOA, RAB3GAP1, OLA1, TTC19, EIF1, CAMK2D, TIGAR, KLHL22, CD99L2, PA2G4, ANP32A, NDUFA9, MECP2, ULK3, HNRNPD, SYNJ1, PLXNA1, DPYSL3, KHDRBS1, EEF1A1, ATP5F1C, IMPA1, IGSF21, CHGB, PLPPR2, NEFH, NIT2, CLDND1, SUCLG2, ITGAV, PSMA2, FLNA, GDI2, SBF1, MLST8, TMX3, SFXN3, HMOX2, LSM3, CRYAB, NUCLEOLIN, SLC4A10, CD47, DHX9, FTL, GDAP1L1, MROH1, SEPTIN3, MYH14, CCT6A, DLG2, KARS1, LY6H, TBC1D24, MTMR12, SF3B3, CCAR2, CACNA2D1, TPP2, ADD3, SNX18, DPP10, RAB3D, APMAP, C2CD4C, SYT2, EIF5A, SLC1A4, BAIAP2, KCNAB2, GNG4, FBXL16, HAPLN4, SELENBP1, IGBP1, MINK1, NF1, ANXA5, SCAMP1, SEMA4D, COL18A1, ANXA6, LMNA, PMP2, PABPC1, PIP4P2, GABBR2, PCP4, TOMM70, SAR1A, LMNB2, GET3, ERO1A, RPLP0, POMGNT2, ATP6V1H, MRAS, ABR, HADHB, PTPRS, SAMHD1, CAMKK1, NECAB2, BOLA2B, MYEF2, PACS1, LAMB2, WDR7, H4C2, EEF1A2, RPS9, PDIA6, LGI3, HERC4, CPNE2, ERLIN2, MACROH2A1, TMLHE, RTN1, RPL13A, MTCL3, CAP1, NOP56, GDA, PRKACA, CD200, ARPP19, WASF1, ASAP1, MT-ND4, UBE2Q1, MAP2, SF3A1, RDH13, CRABP1, HNRNPK, HNRNPA2B1, PCBP1, RAB14, SYT1, ATP6V0D1, COX5A, NRCAM, MYO1C, MRPL45, RPL12, MATR3, SLC30A3, MPV17, SSB, SRSF1, ABHD12, RIPOR1, ILF3, ALDH1L1, EPHA4, NIPSNAP2, CMPK1, PARVA, MTAP, GNG2, PGK1, RETREG2, PSPC1, NEFM, PFDN4, VIM, HNRNPU, SCN2A

Column: CTM2-15-e70449-s002.xlsx-Table_S16-Unnamed_476
Genes (258): ATP2B4, CA4, WASF3, PLG, MSN, C2CD4C, PSD3, TAGLN2, PACSIN1, CBR1, RBP1, CRMP1, SEPTIN5, ME1, MYL6, SDHAF4, RAB3GAP1, LMNB2, TOP2B, RPL13A, ICA1, COPS4, ENPP6, GNG4, ADCY1, GART, HMOX2, ALDH1A1, PRKAB2, RAB1B, FHIT, CPNE2, SAMHD1, DHRS7, CHL1, GPC1, CTNND2, NTM, NECTIN1, KCNAB2, PMP2, MCCC2, PSMA2, TPP1, ADPRS, ANK2, HNRNPC, CAMK4, NANS, CRAT, ARHGDIA, SEPTIN10, JMJD7, GDA, MYO1C, L1CAM, NCKIPSD, NELL2, BOLA2B, STRAP, GSTO1, FXR1, CNTN2, PIGT, CA2, GUK1, PRRT2, RPL31, ACAN, SCN2A, DGKZ, ERMN, CRYAB, RPL7, PLXNA1, ATL1, DPP10, SLC30A3, AGPAT5, MBP, CDC42BPA, AARS1, HBA2, CDS2, HNRNPK, CDC42BPB, VIM, DHX9, NIPSNAP2, LGI3, RAB35, TAGLN, GABBR2, IQSEC2, CAT, MECP2, STON2, ANXA6, LYRM7, NDRG1, EIF3I, CBX5, NDUFAF6, CAP2, PDIA6, RAB11FIP5, TSLIG3B, PPT1, VCL, VPS26B, NTRK2, MRAS, MACROD2, GNAO1, HSPG2, PDE1B, NEFM, ANXA2, SCO1, SH3BGRL3, WASF1, ICAM5, H2AC6, FLNA, RAB14, AZGP1, RAB11B, FLNB, RPL23, COMMD2, MAOA, DNM3, MATR3, LY6H, EIF4G1, PARVA, GOT2, SYNJ1, BCAS1, TBC1D17, TARS3, OLFM1, CAMSAP1, ADGRL1, RPA3, SYT1, BAIAP2, FSD1L, SEPTIN3, HNRNPM, MAP2, PLA2G6, MTAP, DNM1L, MRPL19, CAPZA1, CA1, CD99L2, ERLIN2, KCNQ2, PGK1, HDGF, CLIC4, DBI, CLASP2, CCK, INA, TRAPPC10, MADD, SYT11, CADPS, HAPLN2, AJM1, PABPN1, TKFC, RPLP0, DLG4, FBXL16, GNG2, ACTN1, PCBP1, RPS9, MRPL4, IARS1, MAP4, ACTN2, ARHGAP1, PSPC1, MROH1, CACNA2D1, RPA2, PAK5, H4C2, BIN1, AMPD3, ALAD, PRMT5, OSBPL1A, ANXA11, CTBP1, NEFL, ANKS1B, HSPA1B, GRIN2A, PIP5K1C, PHF24, SFXN3, AMER2, IGLON5, AP2A1, SLC4A10, LSAMP, PRELP, CRIP2, DPP6, DLG2, SLC44A1, CADM3, CHDH, LMNA, MPP2, SORBS1, XRCC5, SYNGAP1, SIRPA, IGSF21, EPHA4, GABBR1, ARF5, CAMK2D, AHSA1, PRKCG, MAGOH, CCS, LAMC1, PHYHD1, APOD, FLOT2, ARHGAP35, RAP2B, ERMP1, MACROH2A1, AGK, CNTN1, DGKQ, ABCF2, BLVRB, HEBP1, SIRT2, QKI, GAMT, RPL4, CPLX2, NEFH, SH3GL3, WDR7, TBC1D24, TLN1

Column: CTM2-15-e70449-s002.xlsx-Table_S16-Unnamed_483
Genes (192): ITGB2, CYB5A, VAPA, PSMD4, RAP2B, NPEPPS, CA2, TRAPPC8, DIABLO, RTN4, PSMA1, CCAR2, STRAP, HINT1, ASTN1, RAP1GDS1, RAE1, SPARCL1, PGM2L1, COX5A, DPP10, HTRA1, TOM1, FBXO41, SLC1A4, IMPA1, QPRT, RPL12, UBR4, RBP1, GLIPR2, GRIN2A, SSB, EIF3B, CA1, GOT1, ZYG11B, PCBP1, DNM3, MARCHF5, ADSL, PA2G4, SCG3, CD47, MPP2, BPGM, CYFIP2, RAB1B, TRAPPC10, IDH3A, CBR1, HSPBP1, TPI1, PALM, HERC1, GRIA3, SEPTIN3, MAP2K1, ISLR2, EEA1, RPTOR, SEC61A1, ESYT2, TACO1, FXR2, PDK3, H3-7, STXBP6, RDH13, KIAA0513, EIF4A2, HSPA4L, RMC1, CACNA2D1, CTNND1, CHMP1A, ATP5F1B, PLA2G6, WDR44, MYEF2, PLXNA1, NRXN3, CAMK1D, FECH, MYO1C, AMPH, PSMD2, CRK, GABARAPL2, VPS39, RCN2, HMOX2, GNA11, ATP5F1C, HNRNPA2B1, ARAP1, FLOT2, CCDC136, RIDA, FRMD4A, ISCU, RRAS, ATP5F1D, APBB1, HMGA1, NUMA1, CAPRIN1, LSAMP, RAB11B, ZYX, ASRGL1, SLC7A5, TMEM126A, RIPOR1, MOGS, TBC1D24, SLC4A1, GRIA2, CNTNAP2, SERPINI1, CNTN1, L1CAM, PITHD1, C4BPA, CADM3, PRKCG, HSPG2, PSMA2, CSDE1, ACBD7, GPM6A, PIP4P2, LRRFIP2, KLHL22, SLC30A1, PDIA4, RAPGEF4, PPA2, VTN, TMEM65, SVIP, TKT, PRMT8, MRPS35, NLGN2, RPL13A, ACTN2, SORBS3, CPLX1, RALA, GALE, PTPRS, COPS4, IPO7, RPS14, NDUFB1, NDUFA9, PMP2, SYT2, CSNK1D, HSPB6, COPS8, HIBCH, PSPC1, ACAT2, HNRNPLL, CSE1L, ACBD3, CDS2, EIF3I, ACAN, IPO5, NCAM2, KHSRP, BAIAP2, STAT1, TRIM28, GSTO1, CDH13, NEFH, CDV3, USP9X, SNCA, PCYT2, ATG7, CAMKK1, NME1, SV2B, FSD1, GNAZ, GNAI1, PSMC2
